Source: Rummagene, which extracts columns of genes from supplementary tables. Genes are given as human symbols even where the study used another organism, and not in the table's order.

Genes (120): SGMS1, SMIM17, TSHZ3, CRISP1, ACSS3, SRSF8, OSBPL8, SMAD6, CCNP, TVP23A, ARHGDIA, RAP1A, RPL17, CTPS2, ZNF281, SLC43A2, MAP3K15, DNAH10, SOX1, LINGO2, GARIN2, RASGRF2, NAV3, EHMT1, ECI2, BIN2, GOSR2, DENND5B, NOLC1, TMED5, DUSP29, FSIP1, MORC3, YPEL4, ZNF546, LRFN2, PRPF6, NHLRC2, ADAMTS20, EFR3B, ABCC6, SPMAP2L, ARHGEF9, ANKRD36B, SLC22A25, CACNG8, PPP4R2, ZNF707, ADAMTS2, EPB41L5, IMMP2L, MEF2A, TLR2, NID2, BLTP3A, GPC5, IL4R, CIMAP1C, HYDIN, FOXP4, GREB1, SUSD6, TARS3, MBD6, E2F7, MAP2K6, DACH2, EBF1, ST8SIA6, ARID1B, TEKT4, CFHR3, PRPF8, LOC102724023, GCM2, CTC1, GDF9, GPR31, RYR1, C6orf120, ATP6V1A, SHOC2, TMEM192, FAM107A, PPP2R1A, MFN1, PPM1B, CDH23, LYSMD3, CORIN, MTF2, ZNF77, PLA1A, MYNN, HENMT1, KRT9, INTS15, BRAF, ULK2, NTNG2, LPL, ABCC10, MYOZ1, KSR2, WSB1, PCYT2, EPHA6, NAV2, POP4, BIRC6, DYNC1I1, ACSL1, GPRASP1, ZFTRAF1, OPCML, VBP1, GALK1, NEMP2, EPN1, LONRF1
Column: oncotarget-09-28141-s002.xlsx-S3-List_of_Genes
Caption: only significant for the miRNA category, with a decrease after GPAT2 silencing (Figure 1; **Supplementary Table 1**)

Genes (158): FHOD1, FCGR2A, DLST, FAR2, PLXNB2, MTMR1, NEFL, ERICH3, RIF1, ADRA1A, GCM1, SH3GLB1, ZGRF1, RAB3IL1, OR1F1, ZNF385B, MYOCD, ZNF276, ABCC5, LOC100653049, ATL2, CCNT2, ZFHX3, SLC22A23, NOMO2, RAB3GAP1, RUNX2, GRIP2, C19orf44, GADL1, SMUG1, LOC107984004, REEP3, BRSK1, TCF23, LCORL, UBQLN3, PPIL6, SH3PXD2B, SPTBN2, NUSAP1, DISP3, TRIM55, RPL18A, VPS13B, COMMD2, SCAND3, TMEM39A, KAZN, PTPRB, PTCHD1, CENPM, MYH3, ABCC10, DPF2, RNF32, RIMS2, DTWD2, UGT2B11, KIR2DS2, CASP3, CTC1, ARMC8, ZNF502, CD1D, GPAT3, OPRK1, ZNF618, SNAP25, BBS9, MAP4, TUBGCP6, BCL2L1, CCDC170, ACTA1, CFAP418, MYCBP2, ANKRD23, TFCP2L1, DCT, RLBP1, ELL2, MORN1, TEX13C, RPL18, VSIG1, CDC5L, KIR2DL1, UBXN10, AFF4, FAM20A, CCDC106, SORBS1, ARHGAP23, ZFAND3, ARHGAP25, HES7, DPP9, KLF12, NDUFS7, SIKE1, NBEAL1, EVI5, MYH1, GTF3C2, DNAH8, INSYN1, ERICH6B, SOHLH1, GLI2, RRAGB, ACTG1, PLXNB1, DGKH, LRRC15, SHF, SEMA5A, MYH2, RNPEP, UVSSA, CTRC, PRKDC, FNBP1, PPFIA3, CHIC1, MIEF1, MYH13, GOLGA6B, NOMO3, NFE2L2, PUM2, ADAM9, RGS12, SRSF8, OXNAD1, F12, KRT34, SLC26A9, PDE4C, BICC1, PGBD2, HELLS, ADGRE1, NYAP2, LCN9, FBXW2, CEP83, RARB, SPACA5, RBM25, DIS3L, SLC35E4, MUC7, ZKSCAN1, VAV2, NIPAL3, UGT2B28, CALML3
Column: oncotarget-09-28141-s002.xlsx-S3-List_of_Genes_1
Caption: only significant for the miRNA category, with a decrease after GPAT2 silencing (Figure 1; **Supplementary Table 1**)

Genes (17): GDF9, PCYT2, PRPF6, ZFTRAF1, EPHA6, SOX1, CTPS2, GREB1, TARS3, NEMP2, E2F7, ACSS3, ZNF546, ECI2, LPL, SGMS1, DUSP29
Column: oncotarget-09-28141-s002.xlsx-S3-Potential_targets; oncotarget-09-28141-s002.xlsx-S3-Unnamed_702
Caption: only significant for the miRNA category, with a decrease after GPAT2 silencing (Figure 1; **Supplementary Table 1**)

Genes (8): PCYT2, E2F7, CTPS2, ECI2, LPL, SGMS1, PRPF6, EPHA6
Column: oncotarget-09-28141-s002.xlsx-S3-Unnamed_698
Caption: only significant for the miRNA category, with a decrease after GPAT2 silencing (Figure 1; **Supplementary Table 1**)

Genes (32): CRIP3, CRIP2, BMPER, DLK1, DLL1, CCN1, MSMP, LTBP1, PLAC8, LYPD2, APOH, CYYR1, CRIM1, LYNX1, VWC2L, FSHB, FBN1, CCN4, NRG4, PEAR1, GRN, KPLCE, NFXL1, WFDC6, GPHB5, FHL1, TSHB, WFDC3, TFF3, SLPI, LITAF, CCN2
Column: oncotarget-09-28141-s002.xlsx-S7-Unnamed_11
Caption: only significant for the miRNA category, with a decrease after GPAT2 silencing (Figure 1; **Supplementary Table 1**)

Genes (49): MOXD1, LUC7L2, KLB, YWHAG, AHCYL2, ZNF280B, CHD4, CAAP1, SP1, WDR72, CALCR, COBL, CYP7B1, C6orf120, XRN2, MBNL2, TBL1XR1, ATP8A1, CSNK1G3, MOSPD2, COL17A1, ZFAND6, NALCN, SNX12, AXIN2, SHE, MAP1B, PIK3R1, FAM222B, FBXO8, PRLR, ARHGEF9, RAB1A, LDB2, FAM216B, DEPTOR, ZKSCAN3, CCDC91, CPSF6, SMARCA2, CERK, TNPO1, RNF180, ARL17A, FASTKD3, SCD, AZIN1, ITPK1, GXYLT1
Column: oncotarget-09-28141-s002.xlsx-S9-Unnamed_1
Caption: only significant for the miRNA category, with a decrease after GPAT2 silencing (Figure 1; **Supplementary Table 1**)

Genes (46): PDCD7, TBC1D2B, STXBP5, MMP1, GOLGA2, COL2A1, CLCC1, TP53INP2, DSG2, USP28, HNRNPA2B1, SMG7, PARP8, CDCA4, ABCD3, PIK3CB, SDC3, PSD3, NRCAM, VSIG10, THSD4, BROX, DPH3, ZNF384, RLBP1, UMPS, REG1B, KPNA3, NPL, EGFL6, TRIP11, PDE4D, EBF3, YTHDF3, MFNG, SLC27A4, ZMAT4, UPK1B, ZBTB10, DAB2, MAP3K20, SP110, AQP4, DUSP4, DUSP3, MAPK9
Column: oncotarget-09-28141-s002.xlsx-S9-Unnamed_2
Caption: only significant for the miRNA category, with a decrease after GPAT2 silencing (Figure 1; **Supplementary Table 1**)

Genes (50): NR3C2, RIC1, C1orf198, ATG14, WAPL, MTSS1, LMBRD2, TOPORS, SLC9A9, SDCBP, ZRANB2, VLDLR, SLC24A2, TNPO1, CPLX1, BMPER, TMEM97, CCSAP, ATP8A1, ELK3, DAG1, DGKH, CTTNBP2, RBAK, ZNF654, ENTPD7, SERAC1, DIP2C, ARHGAP11A, CASZ1, TMEM168, ADO, LATS2, TCF7L2, ANKRD55, CAAP1, B3GLCT, RASAL2, CNIH4, ASPH, ZNF143, ADCYAP1, GULP1, KLF4, HPS5, FOXN3, LMCD1, LZTS1, RGL1, KDM7A
Column: oncotarget-09-28141-s002.xlsx-S9-Unnamed_3
Caption: only significant for the miRNA category, with a decrease after GPAT2 silencing (Figure 1; **Supplementary Table 1**)

Genes (49): VAX1, THRB, NECAP1, ZBTB44, MSI2, PHF6, MYO6, DIP2B, ATP10A, GABARAPL1, TET1, IGFBP5, GOLM1, VASH1, ZNF182, ELMOD1, ADD3, LRP12, EPM2AIP1, SEMA5A, PATL1, ITM2B, SC5D, ABL2, MOGS, CBFB, BRD2, AKAP13, AHCYL1, ATP6V1A, CRELD1, SLC16A2, DENND1B, FGF9, CPD, RSRC2, RALBP1, RBM24, TRAPPC8, PC, AKAP6, PSME4, TMEM121, STRN3, EIF2AK3, TTPA, GXYLT1, SRSF11, SCAMP4
Column: oncotarget-09-28141-s002.xlsx-S9-Unnamed_4
Caption: only significant for the miRNA category, with a decrease after GPAT2 silencing (Figure 1; **Supplementary Table 1**)

Genes (50): FRYL, CASP2, MLLT6, C5orf24, KIAA0825, SLC6A8, KCNA4, USP13, ID4, SLC6A19, DRAM1, KCTD6, KLF6, NUFIP2, ANKRD49, ACSL4, PLPPR4, JCAD, PLEKHB2, RGS4, TSPAN4, SLITRK4, ANXA8L1, UBE2D2, NRARP, MMS19, IBTK, SOX6, NSD1, ZNF462, ENSA, TXK, PDE4D, SPAG9, ZNF225, ZDHHC9, CNR1, WDR20, MRFAP1, IER3, EP300, DTNBP1, RNF144B, ARHGEF9, RICTOR, GXYLT1, SYNPO2L, TASOR, KDM6B, LACC1
Column: oncotarget-09-28141-s002.xlsx-S9-Unnamed_5
Caption: only significant for the miRNA category, with a decrease after GPAT2 silencing (Figure 1; **Supplementary Table 1**)

Genes (50): CNKSR2, TCEAL7, RREB1, FBXO33, SCO1, PCLO, LGR4, USP25, ZNF423, MSH3, PLS1, MEIOC, ANKRD6, BCAT1, LIMA1, ARMCX3, KCMF1, STAM, ETNK1, RFX3, AHCTF1, GPHN, NUDT12, IQGAP2, BLOC1S6, ADCYAP1, ATP8A1, AFF4, ABCB10, ARMC8, BACH2, SLC5A7, TMEM260, GTF3C4, RBM26, KIAA1549, DENND4C, PTER, YTHDF3, SFI1, ARID4B, YTHDC2, CRY1, PLEKHB1, RAB1A, OSBPL6, PCGF5, URI1, LRRC8B, PTPRN2
Column: oncotarget-09-28141-s002.xlsx-S9-Unnamed_6
Caption: only significant for the miRNA category, with a decrease after GPAT2 silencing (Figure 1; **Supplementary Table 1**)

Genes (50): PHF3, GOLPH3, WDR43, KIAA1549, ZC4H2, SLC8A3, CPNE8, DENND5A, NBEA, MAFB, LATS2, SEMA4B, TTC31, KLF12, ZFP91, MAP3K3, RRAS2, B3GALT2, TOMM70, SRP9, TADA1, RICTOR, RBFOX2, LRRC1, BCL9, LUZP1, TMEM39A, CD2AP, FOXN2, FBXW7, RNF111, PPP3R1, IGF2BP2, C9orf72, BAIAP2L1, DLG5, SPRED1, OTUD1, UBE2I, CNIH1, CCNT2, FLVCR2, SRSF7, SLC22A3, ARL8B, TMEM128, MEF2C, ZC3H12C, TAPBP, IL13RA1
Column: oncotarget-09-28141-s002.xlsx-S9-Unnamed_7
Caption: only significant for the miRNA category, with a decrease after GPAT2 silencing (Figure 1; **Supplementary Table 1**)

Genes (50): MSANTD2, CD164, WDFY3, STRN3, TXNRD1, SKA3, PTP4A1, LSM14A, DACH1, PNN, RPS6KB1, LEPROTL1, ZMYM2, SLC35A3, PIGN, SNX13, MACROD2, UBE2B, FAXC, AZIN1, MYPN, CACHD1, SCN3A, SPTLC2, SPOPL, U2SURP, HAS2, RDH11, ATG12, SUB1, TCEA1, VASH2, HDGFL3, CLIC4, AMFR, LRP1B, CAND1, ING3, SRSF1, FAM91A1, DDX52, PXK, GPR65, ZMAT4, OCLN, EIF3A, CHD1, SERBP1, SLC2A13, TM9SF1
Column: oncotarget-09-28141-s002.xlsx-S9-Unnamed_8
Caption: only significant for the miRNA category, with a decrease after GPAT2 silencing (Figure 1; **Supplementary Table 1**)

Genes (50): CPEB1, EFNA3, ERG, ZNF282, RNFT2, ELMOD2, MLLT6, SIRPA, SMG1, BTAF1, TMEM63C, FBXL19, SETD5, FHIP2A, PPP2R5B, BEAN1, TBC1D16, CAVIN4, OGT, ABI1, ATXN1L, ADCY5, ZDHHC9, HSPB7, MTSS1, PADI3, CCN5, TRAF3, ZFP36L2, DIRAS1, NECTIN1, DAGLA, RC3H2, HACD1, KIF13B, PRRT2, MGAT3, MKNK2, YPEL4, CAMK2B, SLC6A9, GAB2, ETV4, EMP1, TGFBR3, RNF112, FBXL18, LPGAT1, BACE1, RIMS4
Column: oncotarget-09-28141-s002.xlsx-S9-Unnamed_9
Caption: only significant for the miRNA category, with a decrease after GPAT2 silencing (Figure 1; **Supplementary Table 1**)

Genes (50): GABARAPL2, ID2, STK17B, KPNA3, CLTC, ACP2, ZNF12, ELF3, NLN, RTN4, ZCCHC10, SLC25A3, TPRG1, PIK3R1, NUP153, PRKAB2, PRKD3, DNAJB14, UBE2Q2, SAR1A, BLTP3A, TTK, MCC, FRMD3, FBXO42, SLC35F1, VGLL2, RMND5A, PHF6, GRAMD2B, SMG1, NOVA1, KCNAB1, PLA2G15, STX6, HOXC4, SALL1, SS18, ARMC8, CUL3, HM13, NAA30, DDX51, PPP2R2A, SVIL, ASB1, NUP50, OTULINL, ESCO1, ASPH
Column: oncotarget-09-28141-s002.xlsx-S9-Unnamed_10
Caption: only significant for the miRNA category, with a decrease after GPAT2 silencing (Figure 1; **Supplementary Table 1**)

Genes (50): RRAS2, TGFBR3, TBL1XR1, LRP4, ARID3B, DMXL2, EPHA5, ZBTB5, NOVA1, ARHGEF12, SRSF6, PLAU, MARF1, LAMC2, AREL1, FHDC1, IL17RD, HOXD13, SCYL3, E2F6, CAMTA1, VN1R1, KIAA1549L, FLRT3, CLTC, SLC16A6, CDC50A, SLC10A6, SLC39A5, ARMC1, SVEP1, FLI1, CCDC28A, ADAMTSL3, FAT4, CAPRIN1, SIAH1, ERBB4, RTN4IP1, SOS2, RAPGEF6, PIKFYVE, DCAF7, ZMAT3, FCHSD2, STX16, AP2M1, TIMM8B, MAPK8, NT5E
Column: oncotarget-09-28141-s002.xlsx-S9-Unnamed_11
Caption: only significant for the miRNA category, with a decrease after GPAT2 silencing (Figure 1; **Supplementary Table 1**)

Genes (50): TBX21, EIF2S2, SNX24, RAB9B, NTRK2, FAM20B, ZNF654, LRATD1, PRAMEF5, MSANTD3, PCBP2, OSBPL11, ZNF398, EHD4, VCAN, IRS1, ANXA4, ULK2, NTNG1, ATOSA, PCBP1, RNF169, STON1, PKIA, PPP1R3F, EIF4E, STOM, GJA1, HSPA5, CORO1C, NEK9, NECTIN3, ZFP64, KDM5A, ZFC3H1, PIWIL4, AP2M1, ZBTB40, RAP2A, CNKSR2, RPIA, TOMM7, MAPK8, CDX1, SSH2, RASL10B, ARHGAP31, ELK4, ZNF385B, EIF4E3
Column: oncotarget-09-28141-s002.xlsx-S9-Unnamed_12
Caption: only significant for the miRNA category, with a decrease after GPAT2 silencing (Figure 1; **Supplementary Table 1**)

Genes (49): SH3D19, CETN1, TM9SF3, CELF1, TP53BP2, ZNF83, EP300, ASB13, ARID5B, MEF2C, CSMD1, NUGGC, RING1, SLC24A2, YBX2, SCML1, STK4, KCNA6, DAAM1, ARIH1, CIAO2A, TSC22D1, RHBDL2, PBX2, CHM, NHS, YWHAQ, SECISBP2L, GRIA4, STAG2, RBM25, ZNF677, TACR2, KLHL18, APOBEC2, RPRD1A, FNBP4, MAPRE1, ASF1B, HEG1, NFIX, SLITRK4, PRKG2, ASB1, STC1, HAPSTR1, DHX15, CASKIN2, TMEM26
Column: oncotarget-09-28141-s002.xlsx-S9-Unnamed_13
Caption: only significant for the miRNA category, with a decrease after GPAT2 silencing (Figure 1; **Supplementary Table 1**)

Genes (50): ENPP4, CGGBP1, MAL2, COL24A1, GABRB2, MBNL3, MIER1, ZC3H18, IPO7, APLN, SECISBP2L, RAPGEF2, PTPRG, ENPEP, LIN28B, SRP72, PCDH7, EEIG2, DCUN1D5, CCDC6, DUSP3, MAPK8, PKIA, SBNO1, FNIP1, DAAM1, CAMTA1, ZHX1, PAM, HOOK3, ITGA9, STAM, TMEM47, GEM, AMOT, MRTFB, MAPK10, AFTPH, TRPS1, PTGS2, TBL1XR1, CNTN1, USP33, POLR3D, TGFBR1, DENND1B, GBF1, LXN, ZNF804A, NRIP1
Column: oncotarget-09-28141-s002.xlsx-S9-Unnamed_14
Caption: only significant for the miRNA category, with a decrease after GPAT2 silencing (Figure 1; **Supplementary Table 1**)

Genes (49): QTRT2, COL1A1, CMTM6, TMEM47, FBXO32, COXFA4L3, LHFPL2, EYA4, SGPP1, KIRREL1, SET, PPT1, NANOS1, CHEK1, PEAR1, GATAD1, KCNMB4, SP100, SPINT2, ZFHX4, CDSN, NEFM, RGS18, TMEM132C, GRIA3, PEA15, MTCH2, PPFIA2, PLPP1, GRHL2, TENT5A, ZNF267, SORCS3, SCD5, TP53INP2, PEX7, ZDHHC11B, ZFX, EREG, TCFL5, ELAPOR2, MBD6, TTLL12, NDC1, LMO4, GABRA3, ZDHHC11, PITX2, KIF11
Column: oncotarget-09-28141-s002.xlsx-S9-Unnamed_15
Caption: only significant for the miRNA category, with a decrease after GPAT2 silencing (Figure 1; **Supplementary Table 1**)

Genes (50): PPP1R1C, DEGS2, TDRD10, ZFP3, CASP9, FBXL20, CABP4, CDK19, ZNF468, PTPRN2, LIMD2, BCL7B, CPLX2, HAPLN4, EFHD2, PPARGC1A, GALK2, ACSL4, TMEM119, FURIN, GINS3, PFN1, SHISA9, ZBTB7A, PCYT2, ZBTB47, PLEKHA6, GPRC5A, CCAR2, MYOZ3, PITPNM1, WBP1L, SEC22C, SETD9, TRAF3, NCOA3, POFUT1, ZPBP2, SH2D5, PRLR, HNRNPA1, TMEM255A, RHOG, UBALD1, SPRED3, SOX4, MEX3A, XIRP1, RHOH, FRZB
Column: oncotarget-09-28141-s002.xlsx-S9-Unnamed_16
Caption: only significant for the miRNA category, with a decrease after GPAT2 silencing (Figure 1; **Supplementary Table 1**)

Genes (50): PCDHA4, SF1, SIX2, PCDHA2, FAM234B, WNT1, PCDHAC1, SLC39A14, PM20D1, MTCL2, HP1BP3, STX6, RERE, SOX13, SNAP25, SMG7, PARP11, PCDHAC2, PBX2, ADGRB1, ENC1, SLC8A1, MS4A2, SLC16A2, FIGNL2, PCDHA12, RAB35, PCDHA7, NPNT, EIF4EBP2, BASP1, LYN, RAB11FIP1, SIGLEC1, NMNAT2, PCDHA9, PCDHA5, PCDHA13, GJA5, PATZ1, PCDHA3, PRSS16, SNX19, XYLB, PCDHA1, TAF5L, SUMF2, TSPAN18, VEGFA, SGMS1
Column: oncotarget-09-28141-s002.xlsx-S9-Unnamed_17
Caption: only significant for the miRNA category, with a decrease after GPAT2 silencing (Figure 1; **Supplementary Table 1**)

Genes (50): KRIT1, YAP1, CPEB3, ARHGAP24, ZNF367, MAP3K1, ARMCX1, CBX4, ELF2, PRICKLE2, LCOR, KLF3, RALGPS2, EDIL3, EPHA4, PLEKHA1, SKI, YOD1, PBRM1, TIAM1, CFAP300, SATB1, TGFBI, STAG2, NTF3, PPP1R3B, RNF103, VCL, GLCCI1, PITX2, SCML2, CASKIN1, JAG1, BEST3, SPDYA, PPP1R3A, PCBP1, RBPJ, OSR1, PELI1, STAT3, HIPK3, PGRMC2, PCSK6, FGF18, PLAG1, ZBTB41, FGD4, ADGRG2, PAN3
Column: oncotarget-09-28141-s002.xlsx-S9-Unnamed_18
Caption: only significant for the miRNA category, with a decrease after GPAT2 silencing (Figure 1; **Supplementary Table 1**)

Genes (49): GSPT1, DDOST, KLHL12, DTX4, KIF13A, TSPOAP1, BET1, HMGA2, DCAF6, SUMO1, OTUD7B, CYTH1, HECTD1, GALNT10, EIF4G3, C2orf68, TMEM127, RYR3, SZRD1, SHISAL1, TENT4B, ADCYAP1R1, CCNJ, GSG1L, ANKRD12, WDFY3, NEK9, NFASC, TET3, SCUBE1, CHKA, RPS6KA2, NEDD8, SEL1L, NIPBL, GALNT6, PTP4A1, RNF145, LBH, CYRIA, TRABD2B, PSD, SMARCD2, LIMK2, MRPL49, RIMKLB, PRDM16, CELF1, SBNO1
Column: oncotarget-09-28141-s002.xlsx-S9-Unnamed_19
Caption: only significant for the miRNA category, with a decrease after GPAT2 silencing (Figure 1; **Supplementary Table 1**)

Genes (49): NOL8, FUNDC2, HIPK3, DENND1B, FLT1, CLCN3, FZD3, AGL, CASZ1, MTSS1, AFTPH, ANKRD10, REM2, PLPP3, PCDH11X, TIFAB, GRM7, MAP7D3, C1orf52, HMGCS1, TLL1, RUNX1T1, DNAJB11, RAB21, AKAP6, HOXC4, RRAGA, PHF20, CHD1, ALG13, KDM2B, RIC1, NR6A1, CSNK1G3, SHTN1, SGIP1, CRACD, CNKSR2, SETD2, ELL2, ZMYM6, PURA, ZRANB2, SLC35F1, ITK, PLEKHA8, TRAK1, SMOC2, TNFSF15
Column: oncotarget-09-28141-s002.xlsx-S9-Unnamed_20
Caption: only significant for the miRNA category, with a decrease after GPAT2 silencing (Figure 1; **Supplementary Table 1**)

Genes (50): PROX1, KBTBD11, SLC4A7, SPTSSB, NEXMIF, MINAR1, CAMTA1, ANKIB1, PHEX, KRR1, PDIK1L, ALX1, MYLK, SH2B3, SIK3, PLXNB1, LPAR1, CDC27, UBAP1, CD164, DRAM2, SCN3A, RABGEF1, MEF2C, SSX2IP, RDX, MAP4, UBE3A, ZFHX3, H2AX, SRSF2, LPIN1, KCTD15, PEX12, MARK1, RIMKLB, DCDC2, NR2F2, CACHD1, PXK, KLHDC1, LCORL, ADRA2B, JMY, SLC2A13, ARK2C, SSR3, LSM14A, RIPK2, NFIL3
Column: oncotarget-09-28141-s002.xlsx-S9-Unnamed_21
Caption: only significant for the miRNA category, with a decrease after GPAT2 silencing (Figure 1; **Supplementary Table 1**)

Genes (50): UBE2E3, MAML2, RFX4, ZBTB1, KBTBD11, SPTBN4, ZBTB2, ASPH, YPEL5, CBLL1, VDAC3, PPM1B, CEP350, CCR1, TRIL, NID1, SFRP2, CDH11, PRLR, YY1, TMEM106B, RHNO1, GMPPA, PIN1, FGF1, TMEM9B, PRRG1, TCF4, PCDH17, EIF2A, PNRC2, EPC1, TEAD4, UNC80, UBR3, YTHDF2, TRIM33, BTBD3, SLC25A3, GNRHR, KIAA0753, CEP250, EIF1AD, PKLR, STRN4, ZNF214, PSMA2, ATG5, COL4A5, ZRANB2
Column: oncotarget-09-28141-s002.xlsx-S9-Unnamed_22
Caption: only significant for the miRNA category, with a decrease after GPAT2 silencing (Figure 1; **Supplementary Table 1**)

Genes (50): SEMA5A, KLF6, PIGA, SGK1, NSG2, SHPRH, PAPOLG, SLC39A14, RANBP3, NR4A1, EIF4ENIF1, UBR3, EPM2AIP1, UBQLN1, FZD1, HPDL, NOVA1, USP22, IL1RAP, SP3, CHD7, TUBGCP5, ARL13B, GDAP1, KMT2E, ATP6V0A2, RAB1A, USP53, FOXD1, RUFY2, ZNF367, AFF3, PLPP3, LMTK2, ZC3H12C, LRRC57, BTBD1, HAPLN1, IFT52, RELL1, PHTF2, NFIA, HCFC2, ATAD2, MIER3, MFAP3L, EPHA5, HNRNPR, CRLF3, FHIP1A
Column: oncotarget-09-28141-s002.xlsx-S9-Unnamed_23; oncotarget-09-28141-s002.xlsx-S9-Unnamed_24
Caption: only significant for the miRNA category, with a decrease after GPAT2 silencing (Figure 1; **Supplementary Table 1**)

Genes (50): PBRM1, CGGBP1, SYN1, TRIL, SGTA, WDHD1, ELAC1, SLC41A1, RSKR, POLR2C, CSDE1, SFPQ, ZNFX1, POLA1, ZNF521, CTNND1, ERV3-1, RCOR3, DPF2, PDZK1IP1, HECTD4, GPX5, UGT3A1, NLRX1, CCDC50, AGBL5, PLEKHB1, NRCAM, INTS2, CAMSAP1, NRAS, CAMKV, KRT74, USP35, RNF123, CLEC12B, CADM1, TRIP12, SSUH2, FOXJ2, GCSAM, ATF7, PRICKLE1, EPGN, KIF5B, WASHC4, SNRPB, ADPRM, EGR2, EPM2AIP1
Column: oncotarget-09-28141-s002.xlsx-S9-Unnamed_25
Caption: only significant for the miRNA category, with a decrease after GPAT2 silencing (Figure 1; **Supplementary Table 1**)

Genes (50): TMPRSS11B, RSF1, VNN1, PARD6B, PRRG1, CDC14A, DLG3, TMEM108, NKX2-2, CSGALNACT2, MYO5A, CEBPB, MBLAC2, ZSWIM6, C5orf24, PARP8, PRR16, CXADR, HIBADH, FAF2, RGS4, CADM2, CCNE2, NEO1, TNRC6A, PDE10A, AHI1, ATAD2, GNB2, NHLRC2, MEF2D, AHDC1, CCDC126, EN1, SLIT3, MKX, ITGA2, CAV2, TACC1, UBE3A, OCRL, CAMSAP2, PITX2, CRIM1, ARHGEF40, RNF214, ACSL6, N4BP2, SLITRK1, MAPK6
Column: oncotarget-09-28141-s002.xlsx-S9-Unnamed_26
Caption: only significant for the miRNA category, with a decrease after GPAT2 silencing (Figure 1; **Supplementary Table 1**)

Genes (50): BACH2, CAMTA1, TXNRD1, HOXA9, TAFA2, ANKRD17, GALNT3, CFAP206, MBD2, FCHSD2, SKIC3, MEIS2, MBNL3, ATAD2B, AFF4, PLS3, DNAJC27, WIPI2, THRB, ATG2B, NR1H4, TRIM33, PPP1CC, CACNB4, TBC1D30, TSLIG2, ATP6V1C1, ILRUN, NIPBL, GAN, SUPT16H, STRN3, AKR1D1, CTDSPL2, PRKAA2, GFOD1, HOOK1, CASP3, TOMM70, MSL2, ZC3H12C, TESK2, NRAS, RNF150, CACNA1C, KLF11, BRD10, XRN1, RDX, UBE2B
Column: oncotarget-09-28141-s002.xlsx-S9-Unnamed_27
Caption: only significant for the miRNA category, with a decrease after GPAT2 silencing (Figure 1; **Supplementary Table 1**)

Genes (50): CYP2C18, ERC1, ERG, GADL1, GABBR2, DLX3, APBB2, UPB1, KCNIP1, CHIC1, CYYR1, IMPA1, FGR, PXDC1, USP30, NPM1, HSPA12A, CYP4F2, DYNC1LI2, DYRK1A, ZIC3, FYN, MMP15, MLXIP, JRK, ADCYAP1R1, NMNAT2, ELK1, SNX13, CHD2, WDFY3, FOXQ1, KLHL18, NR2C2, NCBP3, TRAM2, TRIM8, GATA4, GNAQ, PPP1R1B, CTSF, ZDHHC24, INKA2, WWTR1, SRSF3, UBALD2, WDR81, MSI2, PRKCE, PIP4K2A
Column: oncotarget-09-28141-s002.xlsx-S9-Unnamed_28
Caption: only significant for the miRNA category, with a decrease after GPAT2 silencing (Figure 1; **Supplementary Table 1**)

Genes (48): PCDH17, IRAK1BP1, ZBED8, HIVEP1, GPR137C, PCNP, COL11A1, SYNCRIP, TRAF3, CASQ2, C6orf120, SLC25A13, GNS, SPRY2, MYT1L, VASN, CCNT1, INA, CMAS, PTBP3, PCDH8, RHOBTB1, MSRB3, DMXL1, CNIH1, IL7, APPL1, MYH10, RBMXL1, KDELR2, ZBTB8A, TDP1, SPACA1, ARID4B, POTEF, SMAD5, HTR2C, THAP9, CAPRIN1, SYT4, HECA, ZNF763, THBD, PITPNC1, UTP15, SLC16A14, MAB21L1, ATP1A2
Column: oncotarget-09-28141-s002.xlsx-S9-Unnamed_29
Caption: only significant for the miRNA category, with a decrease after GPAT2 silencing (Figure 1; **Supplementary Table 1**)

Genes (50): CDADC1, KANK4, TENM4, CNTN2, PHKA1, SEC16A, CDH12, IGFBP5, EHD3, LRP11, TMCC2, SMARCC2, STX16, NKAIN1, PITPNC1, ETS1, IGLON5, CSF1, ABCG1, CASZ1, NRXN1, CREB5, UBE3A, M6PR, TSPAN9, AMER1, CDH11, PLCB1, CCBE1, SACK1H, ZNF516, GABBR2, RLIM, GFOD1, UBXN10, CMKLR1, EDN3, ENPP6, SERTAD4, HMGCR, TGFBI, RXRA, LRP6, ARHGAP32, SMAP2, GMEB2, HEG1, AGAP1, FEZF2, GABPA
Column: oncotarget-09-28141-s002.xlsx-S9-Unnamed_30
Caption: only significant for the miRNA category, with a decrease after GPAT2 silencing (Figure 1; **Supplementary Table 1**)

Genes (50): STMN2, VAMP3, MORN4, SPP1, TMED7, NUP50, FSD1L, BTG2, MAN2A2, ELMOD1, ARNT2, ARID1B, THRB, GRHL1, ATP11C, PIEZO2, TENM1, TMCC3, ACADL, PLEKHA1, XRN1, JAZF1, CELF3, CAPN6, PAPOLA, MAPK4, CELSR3, CBL, CLDN8, MYCBP2, KCTD16, RAB14, RAP1GAP2, DNM1L, KCNA1, UHRF2, RAB3C, STK39, ARID2, ACTL6A, GSK3B, MYC, PIK3C2A, STK38L, THAP12, PHF6, DLL1, KCNH1, NFAT5, MAPK1IP1L
Column: oncotarget-09-28141-s002.xlsx-S9-Unnamed_31
Caption: only significant for the miRNA category, with a decrease after GPAT2 silencing (Figure 1; **Supplementary Table 1**)

Genes (50): CAV2, AHI1, AHDC1, PARP8, CDC14A, MEF2D, CCNE2, TACC1, MAPK6, PARD6B, OCRL, CADM2, CRIM1, CEBPB, NKX2-2, PRRG1, DMXL1, NEO1, MBLAC2, ACSL6, SLIT3, ARHGEF40, RSF1, RNF214, PRR16, EN1, CCDC126, PITX2, SLITRK1, MYO5A, CAMSAP2, CXADR, WNT3, ZSWIM6, HIBADH, VNN1, HAPSTR1, C5orf24, PDE10A, ITGA2, NHLRC2, CSGALNACT2, RGS4, N4BP2, MKX, FAF2, DLG3, TMPRSS11B, ATAD2, UBE3A
Column: oncotarget-09-28141-s002.xlsx-S9-Unnamed_32
Caption: only significant for the miRNA category, with a decrease after GPAT2 silencing (Figure 1; **Supplementary Table 1**)

Genes (49): CLCN6, VMP1, SLC8A1, SLC1A4, AMIGO1, PHF21A, ZBTB47, BTG2, AGFG1, BTG1, SYNC, ARNT2, DAAM2, TAF13, RFX3, NF2, GCC1, PAQR5, ABCG4, UBE3A, NEURL1B, DIXDC1, ACTN4, RAB1B, TBKBP1, FGF1, RASL10B, ZBTB46, OLAH, ASB6, FRYL, PDGFRB, PHB2, ERF, SOCS7, CERS2, CHD8, HRK, EFNB3, EFR3B, SPIDR, TSR1, PABPN1, PATZ1, NDST1, BSN, TMTC1, VASH1, TTBK2
Column: oncotarget-09-28141-s002.xlsx-S9-Unnamed_33
Caption: only significant for the miRNA category, with a decrease after GPAT2 silencing (Figure 1; **Supplementary Table 1**)

Genes (49): HEG1, STRADB, KCNJ5, IFFO2, LOX, DLL1, CCNI, TSPAN14, NDST1, BTRC, SHROOM2, USP10, CCDC97, APPL2, KLHL23, BSN, CACHD1, KLHL3, DCAF10, AMOTL2, NCALD, RSBN1L, NTRK2, N4BP3, LRRC10, ELP5, FOXC1, SEMA4G, APOB, PPIP5K1, FASLG, THEM6, MARCKSL1, KIF2A, RNF2, ARHGAP19, ZNF597, ASB4, DDAH1, VPS53, PAK3, CZIB, CCT3, VCF1, MTF1, MAP3K13, LMBR1L, GIT1, CDK17
Column: oncotarget-09-28141-s002.xlsx-S9-Unnamed_34
Caption: only significant for the miRNA category, with a decrease after GPAT2 silencing (Figure 1; **Supplementary Table 1**)

Genes (50): GALNT15, GDNF, PKNOX1, XKR5, HSPD1, LRP8, PFKFB2, PAK2, PRR14L, THRB, TBL1XR1, RBM20, SUPT16H, KIAA1549L, CAMKK2, DDX6, CCND1, CHEK1, COL4A5, VHL, EED, STARD8, XRN1, RAD1, ANKRD44, ATXN7, FAM219A, ADGRF5, KLHL21, GALNT2, ZMYND8, DNAJC27, RREB1, LSAMP, ZNF287, BHLHE40, CCBE1, CFAP97, PHF21A, PROSER1, RASAL2, RND3, TAF12, MIS12, SGMS1, DIAPH2, TMEM132B, CHCHD3, RHOBTB3, DAG1
Column: oncotarget-09-28141-s002.xlsx-S9-Unnamed_35
Caption: only significant for the miRNA category, with a decrease after GPAT2 silencing (Figure 1; **Supplementary Table 1**)

Genes (49): IL33R, IMPDH1, ELAVL1, CHST11, IL17RD, ING3, PPT2, LARP1, NECAP1, ARHGAP31, TRDN, GTF2A1, KCNJ10, ALX4, AKIRIN1, DDN, GRAMD1B, KLHL21, ERG28, MGAT5B, RASL12, LSM14A, DIP2B, OSTM1, ABCC1, HID1, RNGTT, MEA1, KCTD5, SH3BP2, CDK6, TBC1D28, SLF2, PIM3, PHKG2, HHLA2, UBTD2, INSR, CALR, FEZF2, TOX3, RBPJL, KCNQ5, PEX26, RBL2, TBKBP1, PARD3B, KIF3B, PRR14L
Column: oncotarget-09-28141-s002.xlsx-S9-Unnamed_36
Caption: only significant for the miRNA category, with a decrease after GPAT2 silencing (Figure 1; **Supplementary Table 1**)

Genes (50): SH3KBP1, NSUN5, MAP2K4, PIK3C2A, REPS2, SCN3B, ARHGAP12, TXNIP, SWT1, HTR2A, ARL5B, RRP15, CTSH, GEMIN5, CHORDC1, ROM1, RPAIN, SLC25A31, ZNF451, ZNF410, ODR4, CYB5D1, WIPF2, CNOT2, RAB6B, PHF14, C8orf34, FSD1L, GABRA1, FCHSD2, AUTS2, NAA16, CERT1, LCORL, HIRIP3, WDR76, SKIL, IFNG, CYTIP, EID2B, KCNB1, USP9X, MMACHC, FBXL2, FAM78A, SEMA3C, RXRB, SULF1, COMT, RANBP9
Column: oncotarget-09-28141-s002.xlsx-S9-Unnamed_37
Caption: only significant for the miRNA category, with a decrease after GPAT2 silencing (Figure 1; **Supplementary Table 1**)

Genes (50): TMOD3, TRIM33, CDK17, RECK, RPS6KB1, MAP4K5, CCNJ, FEZ2, SESN1, AFF3, ELL2, FAT3, DNAJC3, MAPK7, ZEB2, CRKL, PTPRZ1, NFIA, FBXO33, ARHGAP6, NR5A2, AP1S2, ANK3, GMFB, WASF3, NOVA1, GPR158, PICALM, HIPK3, ELMOD2, ELOC, WAPL, CSMD3, ERRFI1, SLITRK1, SLC35B4, ZEB1, VASH2, HMBOX1, ATP11C, SGIP1, PTPN21, RAB11FIP2, GOLGA7, SLIT2, RIC1, LHFPL6, RAP2C, PCMTD1, RANBP9
Column: oncotarget-09-28141-s002.xlsx-S9-Unnamed_38
Caption: only significant for the miRNA category, with a decrease after GPAT2 silencing (Figure 1; **Supplementary Table 1**)

Genes (48): SON, KIF21B, VDAC3, RORB, MMEL1, UBQLN1, USP42, FBXO41, AAR2, ASF1B, NEK9, ROBO2, CFAP43, IGSF9B, STIM2, CNTNAP1, NFAT5, DRC1, TAOK1, KIAA1549L, ACIN1, BACH2, LARP1, LGALSL, MTCL2, PPME1, RAB35, PCSK6, KLF12, ZNF423, ARL4C, GAS7, ATP8B2, HOPX, JADE2, NFASC, WNT1, FBXO11, MTMR9, MTMR3, FAM234B, FAM174B, PCDH17, TMEM201, TRHDE, NMNAT2, MEF2C, HIF1AN
Column: oncotarget-09-28141-s002.xlsx-S9-Unnamed_39
Caption: only significant for the miRNA category, with a decrease after GPAT2 silencing (Figure 1; **Supplementary Table 1**)

Genes (50): MYCN, RAD23B, KCTD9, VSIG10, ZMYM4, SNX25, HYCC1, WWP1, SLC9C1, GPR85, ATRNL1, SWAP70, HAPLN1, BCOR, RP2, ZNRF2, CDK17, NCEH1, LRP2, NRCAM, PRDM4, NFIA, SNX7, SLC36A4, KCNQ5, SH3KBP1, TMTC4, MCAM, CHD9, CCDC85A, ETF1, ARL15, PGAP1, FLRT3, AASDHPPT, IGSF3, THBS2, YAF2, ARFGEF2, MTMR7, GOSR1, SLC9A2, HLCS, PTPN11, INSIG1, ZBTB10, BDH2, MANEA, SLC49A4, MINDY2
Column: oncotarget-09-28141-s002.xlsx-S9-Unnamed_40
Caption: only significant for the miRNA category, with a decrease after GPAT2 silencing (Figure 1; **Supplementary Table 1**)

Genes (50): FAM222B, AGO3, RASGEF1A, SEZ6, TMEM248, TBC1D16, ZBTB42, PCSK6, LITAF, NECTIN1, SLC38A12, NAPB, CORO1C, PPP1CB, SRF, MYEF2, PLXNA2, RANBP9, RAB9B, PDPK1, RHOQ, CBX2, SLC26A7, SLC1A1, ADGRL2, SMPD3, PPP1R7, IREB2, SUSD6, DIPK1B, RERE, ATF6, EFNB3, ARIH1, SHROOM4, CCDC28A, RAPGEF5, CLVS1, EPHA4, XPO6, GLS, FLNA, SYT1, EHD1, DDAH1, MYL12A, GUCD1, GJA5, KIAA1549L, HIVEP1
Column: oncotarget-09-28141-s002.xlsx-S9-Unnamed_41
Caption: only significant for the miRNA category, with a decrease after GPAT2 silencing (Figure 1; **Supplementary Table 1**)

Genes (50): PPP6R3, VANGL1, ZBTB44, TM9SF3, ESPL1, TLNRD1, INSIG1, MTF2, CASK, YWHAG, GPATCH8, G2E3, SERPINF2, PCDH17, MYRIP, NUP50, YPEL2, NCKAP1, ZGPAT, RPRD1A, SLC39A9, CAPZA1, HIPK1, DNAJC21, MYT1L, ZYG11B, SRSF10, CAMK4, ABCD2, LIN54, SGMS1, TMEM47, FNDC3A, FURIN, KLHL28, ZNF800, TNPO1, GABRB2, PRKAR2B, SETD3, KIF2A, SLC9A6, PDK1, MAP2, ZZZ3, ALDH6A1, MYCT1, KANSL1, RICTOR, TAF5
Column: oncotarget-09-28141-s002.xlsx-S9-Unnamed_42
Caption: only significant for the miRNA category, with a decrease after GPAT2 silencing (Figure 1; **Supplementary Table 1**)

Genes (50): EDA, ZBTB44, TLK1, RNF144B, AKT3, CDCA4, TMEM268, RBBP6, PAFAH1B1, SLC13A3, SHOC2, SYNJ1, UNC80, LUZP1, MYRIP, TCAIM, WEE1, C1orf21, RNF10, PAPPA, STRADB, SALL1, UBE4B, CCNE1, PHF19, SLC9A6, RECK, PPM1A, CNOT6L, ZFHX4, CC2D1B, CYB561A3, USP25, PTPN4, PTPN3, CBX2, ZMAT3, VEGFA, INSR, N4BP1, MOB3B, FASN, NUP50, RETREG2, BTRC, MTMR3, HSPA4L, PCMT1, IPO7, KIF5C
Column: oncotarget-09-28141-s002.xlsx-S9-Unnamed_43
Caption: only significant for the miRNA category, with a decrease after GPAT2 silencing (Figure 1; **Supplementary Table 1**)

Genes (50): SESN1, CDK17, MMD, NR5A2, MAPK7, AP1S2, SGIP1, TSC22D2, ZEB2, FEZ2, RPS6KB1, ATP11C, SLIT2, GOLGA7, NOVA1, HMBOX1, RANBP9, MAP4K5, WASF3, ERRFI1, RIC1, VASH2, TRIM33, HIPK3, FBXO33, ELMOD2, WAPL, CCNJ, ANK3, TMOD3, PCMTD1, SLC35B4, GMFB, CSMD3, PTPN21, RAP2C, RECK, CRKL, NFIA, GPR158, DNAJC3, RAB11FIP2, CLASP1, ELL2, ARHGAP6, AFF3, LHFPL6, ZEB1, ELOC, SLITRK1
Column: oncotarget-09-28141-s002.xlsx-S9-Unnamed_44
Caption: only significant for the miRNA category, with a decrease after GPAT2 silencing (Figure 1; **Supplementary Table 1**)

Genes (50): WDFY3, SNX27, SPOCK1, NEDD4L, ZNF710, CYP46A1, CWC25, ARIH1, RELN, UBP1, CAMKK1, ATM, ANK3, ZNF629, AREL1, PUS10, SOAT1, SFPQ, PHLDA1, APLF, CLIC4, ASB15, CLIP3, LRRC55, B3GLCT, NAA15, TTC17, TMX2, NOL4L, TRMT10A, FOXN3, KANSL1L, BNIP5, TSHZ3, NHS, ZNF135, GSK3B, FKBP1A, MKX, BRINP2, MPIG6B, TMEM229B, PLCXD3, UBXN2B, RIMS2, TOX3, DDC, IRX6, RANBP17, HECW2
Column: oncotarget-09-28141-s002.xlsx-S9-Unnamed_45
Caption: only significant for the miRNA category, with a decrease after GPAT2 silencing (Figure 1; **Supplementary Table 1**)

Genes (50): GLRX5, CEP55, ADCY2, TGFA, GADD45A, USP33, ATP11A, BTAF1, FAM234A, MXD1, INO80, CDK19, ARL8B, ZFYVE26, MIER1, GPATCH8, BTBD3, LRP2, TBL1XR1, RPS6KA5, ADAM22, SZRD1, PPP6R1, WDR47, SYNJ1, XPO4, ABCB7, WNT1, DDX6, SIK1, TIMM23, RALBP1, MAP3K9, MEOX2, NPEPL1, B4GALT6, PHF3, STARD13, LDLR, NPTN, B4GALT5, FXR1, LIPA, SGCB, DCP2, SOS2, HECW2, USP31, MACIR, DENND4C
Column: oncotarget-09-28141-s002.xlsx-S9-Unnamed_46
Caption: only significant for the miRNA category, with a decrease after GPAT2 silencing (Figure 1; **Supplementary Table 1**)

Paper: PMC6021339 (part 1 of 4)
